Paper: PMC12884795
Gene lists read by software from the paper's tables and supplementary files (Rummagene). Names were converted to human gene symbols, whatever the organism studied; row order is not kept.

Column: ADVS-13-e09906-s001.pdf-16-Unnamed_3
Genes (5): TRIM56 KLF4 GPX4 GAPDH TXNRD1
